Paper: PMC10772821 (part 5 of 5)
Source: Rummagene, which extracts columns of genes from supplementary tables. Genes are given as human symbols even where the study used another organism, and not in the table's order.

Column: mmc2.xlsx-Supplementary_Table_S2-Unnamed_178
Caption: Supplemental Table S2
Genes (841): GPR15 BTN3A3 CYFIP2 KIF2A MOSPD1 KLRD1 MED28 DOCK2 BTN2A2 ALDOB CCL13 PLEKHF1 TNF NMI FCER1G ANK1 INSIG2 PLEKHJ1 HCK RTN2 CD160 PRKCB NPAT SEC31A ADGRF5 EFNB1 CNTNAP1 ASPN AIF1 CCL19 SIRPB2 TYROBP MICB PXDN HLA-A RPL27A FGL2 PREPL LILRB4 GTPBP6 TNNC2 WIPF1 COL4A3 OPHN1 SDC2 TUBA8 PLBD1 TBXA2R PLOD2 TAP2 DESI2 LEPR HCFC1R1 UBASH3A IFI30 TREML2 KDELR3 VLDLR CCL2 GLCE CST7 SYNE1 CCL18 PYGB CUZD1 PGLYRP4 FASLG MBP LILRA2 TXNL4B EFNA1 DOCK10 GALNT8 CD209 ANG TESPA1 GRAMD1B PARP12 THBS1 DOK1 COL10A1 GPR27 ADAM30 PI4K2A APOBEC3A IFITM2 BANK1 IL6R APOL1 PASK FBXO3 HSPA1B TCN2 CYTH4 BTNL3 IL2RG CELF2 CCR5 RPS6KA3 TASL PTPN12 MAGEB4 SLAMF1 CXCR3 CAPN2 AKR1B1 COPS8 LPXN HLA-B RASA2 IRF7 ISG20 NUAK1 TNFRSF13B PRKCQ CCZ1B GPSM3 IRF8 CSK NR1H3 ZNF576 AIM2 LCK IRF1 RUNX3 CD180 TGFB1I1 CD3G EFHD2 HSD11B1 CD3D CXCR5 RECK VAMP5 CD48 SORBS1 SEC63 CD2 ALOX5AP PPP1CB EPB41L4B PDHX FHL2 GPR65 CASP1 CARD8 MTERF4 SPIB CCND3 PLCG2 SLC2A9 AMPD3 EGLN3 IKBKE RIN3 JCHAIN PTPN7 CD27 GNLY SLCO3A1 APOL5 DRP2 TIPE2 IL21R ZBED2 NR2C2 SOAT2 GRN SNX15 SELL NLRP1 IARS2 TXNIP PLAC8 NOL7 NTM RASSF4 DNASE1L3 SUCO DNAH3 CLEC7A NTNG1 ACVR1 LAMC1 NUBP1 HLA-DOA MAP4K3 OAZ1 CD47 LOC728392 CORO1A PSAP BTN3A2 GALNT10 BDH1 ZDHHC18 CD163 NKG7 RFX5 SLC22A6 ZNF589 C3 ZNF592 ICOS EMP3 PRCP LILRA6 GFI1 CLEC10A CTSC SUN1 UBE2L6 CTSG TJP1 TNFRSF14 TRIM22 IL32 SP140L ALDH1A1 GIMAP6 PIM1 SLCO2B1 TLR1 LCP1 EHBP1 TNFRSF25 IL9R RPS28 NFKBIA CFHR2 PDLIM4 MSL3 NUP214 PTPRC BTN1A1 P2RY10 GBP2 AMBRA1 ITK MSMO1 CTLA4 PSMB8 LTB CTSW NECAP2 CTSS TBX21 SP4 LAIR1 CSF2RB CYRIA PLEK CD28 CCDC9 EFHC1 SLC7A7 MAP1B MEF2C PLA2G2D ATP8A1 PSTPIP1 SKAP1 FPR1 CXCR6 MTX1 BTN2A1 KBTBD2 PYHIN1 CD53 DNMT1 IL15 CAMK1 NUP210 TNN UBXN1 CD244 LAX1 UBD SEMA4D RESF1 CD84 CCDC88C PLSCR1 ZNF532 GUCY1B1 CXCL13 CAMSAP2 RTL8C DKK3 PHKA1 LGALS9 LEF1 SPOCK2 C1QB XPNPEP2 IFI35 PCYT1B PNOC PTPN22 APBA2 TIAM1 LPGAT1 MS4A6A IDO1 PAX1 CYLD VEGFA CXCL9 CD74 LGALS2 SLC5A5 ARHGAP25 TSPAN32 TLR2 ARHGEF18 PFKFB4 NCKAP1L KCNAB2 LILRA4 STAT1 SLAMF8 TNFAIP3 ZFYVE26 DTNB DEF6 CXCR4 EED MUS81 GAS7 IPCEF1 SELPLG HLA-DMA PTAFR TMEM156 BTN3A1 CDIPT VGLL4 IL7 SH3TC1 TNFAIP8 MNDA CBR4 CYBA CTSH MBOAT2 LYN KIF21B LSP1 LAMP3 ENPEP EVI2B ADA2 ELL TNFRSF17 RALGPS1 STAT5A MRPS6 APOE CLIC2 NFE2L3 THEMIS2 CPVL BNIP3 HLA-DOB EPHB2 USP9X CYBB POU2F1 COA3 CXCR2 MRM2 KLRC1 ACAP1 MAGED1 AMPD1 PLCL2 PODXL2 PAX5 SPRR1A ZAP70 GZMB B2M FNBP1 MOXD1 CSF2RA C21orf91 CD86 C1QA BHLHE40 IFNAR2 RHOF MATK CBX7 EPOR APOL2 ATP13A1 FERMT2 PIM2 RAB2A LY75 RAC1 LILRB1 CD22 CYFIP1 CCR6 LRCH4 GLYR1 GBP1 CD6 GPR183 IRAG2 MAP4 CIAO3 DOK2 CD72 MAST3 SLC2A10 SERPINB9 TRAF3IP3 SH2D2A ARHGAP45 PHLDA2 SAMSN1 CD80 TOE1 ADAM8 GSPT1 STK17A FBXW2 IGLL1 HLA-DPA1 MYO1D NDST2 HLA-DQB1 TM4SF5 TMEM106B TREX1 SETX PPP1R16B GRK6 CD3E KLRC3 MTUS1 LAPTM5 ITGAM HLA-DPB1 ABCB11 SLA TRANK1 S1PR4 SCML2 TRAT1 CLEC2D TAP1 FAU UIMC1 RFTN1 BTK MYO6 PLAAT4 SELP CDS1 HLA-E CCND2 CCL5 U2AF1L4 CD14 ACTN1 CSF1R HLA-DRB1 PIK3CD PTGER4 ITGB7 ARHGAP15 COA4 SAMHD1 VNN2 IL18RAP OTULINL SNRPC BIN2 SH2D1A THUMPD2 CHMP3 ANGPT2 SPI1 RAC2 PYCR1 COTL1 LIMD2 ATP2A1 LILRB2 NCR3 LAG3 TRPV2 MATCAP2 ZMPSTE24 GOLGA5 FUBP3 C1S PILRA DHX16 BCAS4 HOMER1 DPEP2 DHX32 MRC1 TRA TACC3 GPR171 NMUR1 EBI3 RAB40A MFNG HEBP2 IL15RA COL11A1 TNFSF14 WWC3 RAB11A TMEM140 JADE2 ABCB1 TRIM25 CTDSPL GFPT1 CD7 G6PC1 PARN ARHGAP1 KIR2DL4 DGLUCY TMEM176A RGS13 SP110 FCMR F2RL3 PTPN6 TPM1 WASHC2A IRF5 IL2RB CYTIP RUBCN CCL8 CDKN2D ADAM28 BIN1 ACBD3 IRF4 AGER HHEX EVC TPMT LYL1 OSBPL9 MAN2B1 MAP3K14 TMEM243 GPR162 KLRK1 MAP4K4 PSMB10 PLA2G12A CD52 LST1 STAT4 SEL1L3 AKAP8 SCP2 NR3C1 IL10RA WAS HNRNPH2 CD1D THBS2 CSNK1A1 NELL2 PLEKHO1 RGS10 CD40 IFFO1 CD19 BCL11B HEPH GMFG TNFRSF1B C11orf21 LAT IL18R1 GRP CELA2A CHST2 KLRG1 CD1E RPLP2 TRIM21 PTK2B PPIC FMNL1 CST3 S1PR5 HLA-G TCL1A MYO1F POU2AF1 PTPRF PRKD2 IRF6 HERPUD1 FCN1 STK10 TTC3 RTP4 TCEAL9 IL16 ITGA4 GNG7 BABAM2 PTPRCAP NFATC3 FLI1 ADAMDEC1 ICAM2 CTNNA3 CYP11A1 LAP3 PTPN1 GMIP TLR7 FYN IL7R NCF1 ANKRD55 FLT3LG TIMP3 ASCL3 TFEC PLA1A ARID5A PVRIG TREM1 GZMA P2RX7 FBXO28 DGKA XCL1 BET1L RGL1 SELENOP LMO2 PPWD1 DYNLT3 RHOG ARHGEF1 NPL TAX1BP3 BAHCC1 PAOX CD8B COL4A1 HLA-DQA1 SOX4 PSMB9 ATF7IP2 RASSF2 LCP2 RPL23A SLC1A3 RUNX1 CD79A GIMAP5 MAPK6 IFI44L CD8A ABCD4 INPP5A FOXO1 BATF GZMM FAM53B GPR18 AOC1 CCR1 TRAF1 HLA-DRA NF1 C6orf47 WDR48 SLC29A3 PTGDS MS4A4A GRK5 ARL4A ACVRL1 MYD88 PIP4K2A FUT4 RAB3IL1 PDLIM5 BIRC3 APOC4 MYH10 P2RX5 ENTPD1 TNFRSF6B CD38 LAIR2 C1R GPR35 MXRA7 CRTAM SH3BP4 CD33 NFKBIE IFNG CCL23 WLS IGSF6 RNASE6 SYK ICAM3 CMKLR1 MPP1 ARRB2 ITM2C F13B KRTAP5-9 FGD2 RTN4 SP140 NOP53 CD96 LAT2 FUCA1 TNFRSF9 DISC1 MAPK9 ITM2A MS4A1 CD69 LEPROT CXCL11 CD247 CD79B MAT2B FCGR2C JAK2 RELB TCF7 PNLIPRP1 CHIT1 SOD2 ARHGEF6 FCGRT TMEM176B P2RY14 HTR5A CSRP1 APOL3 SLAMF7 DBN1 TSPAN13 CADM3 GYPC STAP1 AOAH INPP5D CCR7 RASGRP2 CASP4 HLA-DMB FCRL2 LOXL2 UBA7 LY9 PDCD11 SIT1 RAB31 CLEC4A NUDT9 MAL TAPBPL GZMH HCLS1 ANGPTL4 C2 ITGB2 DENND1C DST KAT2B PKP2 C3AR1 RIPOR2 MYO7A ISCU IL27RA GZMK BCL2A1 SHFL CPSF7 BRSK2 KLRB1 CMTR1 ELMO1 RUBCNL FGR BIN3 PARP8 APOBEC3F APOBEC3C SERPING1 FOLR2 IKZF1 MAP4K1 PGM3 H2BC17 ARHGAP28 WWC1 CD83 VCAM1 CXCL10 SYT11 MAFF ESM1 PPP3CC PRF1 CD37 MICAL2 VAV1 GNA11 VCL FYB1 POGLUT1 WARS1 ACSL5 ZNF747 GIMAP4 HERC5 P4HA2 SPP1

Column: mmc2.xlsx-Supplementary_Table_S2-Unnamed_179
Caption: Supplemental Table S2
Genes (74): TNFRSF21 CRB3 FXYD3 TSKU GALNT3 LIX1L ANKRD22 SPINT2 RBPMS ESRP1 PRSS8 KRT19 MUC1 MAPK13 MPP7 XXYLT1 C1orf116 CDS1 EPHA1 MAL2 TMEM45B ZEB1 SCNN1A F11R SHROOM3 RAB25 HNMT PRSS22 TMEM125 CLDN7 SH3YL1 EPCAM CDH1 ITGB6 EPPK1 AXL ADGRG1 MPZL2 MMP2 ST14 ELMO3 KRTCAP3 PATJ DSP KDF1 PPARG CARD6 ENPP5 TJP3 KLC3 ADGRF1 SERINC2 TC2N CLDN4 TACSTD2 EVPL ERBB3 CDC50B SSH3 GRHL2 TMC4 EPB41L5 NRP1 STAP2 AP1M2 ANTXR2 VIM PRR5 CDH3 BSPRY GRHL1 EPN3 GALNT5 S100A14

Column: mmc2.xlsx-Supplementary_Table_S2-Unnamed_180
Caption: Supplemental Table S2
Genes (24): HLA-DRB1 CD226 GABARAPL1 KLRD1 GAPDH GZMB GZMH TNFRSF9 CCL4 LGALS1 CD72 LYST XCL2 ZEB2 NKG7 YBX3 CBLB VMP1 MAP2K3 KLRC1 CCL4L1 GNLY XCL1 HOPX
